Paper: PMC11405054 (part 2 of 3)
Source: Rummagene, which extracts columns of genes from supplementary tables. Genes are given as human symbols even where the study used another organism, and not in the table's order.

Column: jci-134-174598-s224.xlsx-B_Fibroblasts_All_IPA-IPA_Upstream_Z-score_2_Control_Biopsy_vs_Explant_All_Fibroblasts
Genes (601): RAD21L1, NOTCH1, FOXO3, ZAP70, TGFB3, ESR1, HAS2, MYCL, VDR, PPP1R1B, SMPD3, ACLY, CD160, SUCNR1, IKBKG, TLN1, ZBTB7B, NELFA, MED12, CD14, MAP2K5, FOXM1, MAPT, SS18, RETNLB, ERG, ILK, CSF2RB, XBP1, GNA12, KLF6, NEDD9, MEIS2, PCDH11Y, ADAP1, S100A9, NRF1, CASR, MET, THBS4, IL3, DDX5, ALKBH7, SRSF1, PDGFRA, MLXIPL, TGFA, CDC42, MAP3K1, TP53, GPNMB, ZNF507, WBP2, IFNL1, ZC3H11A, VGLL3, ARNT, HGF, THRA, TCF3, CD24, CSF1, EPHB4, FGFR1, RGCC, DCLK1, MKNK1, YTHDF1, IFI16, F3, PRKD1, IL27, HIC1, ACVRL1, ITGA11, ACTN4, SIGLEC8, ARHGEF25, STAT5B, ROCK1, MYO1B, PTGER3, MALSU1, PRKCB, APOC1, CHKB, ARHGAP5, ALB, CD28, MAPK7, STING1, CSF2RA, FGF7, PRMT1, EDN1, USP7, RPTOR, JAG1, GABARAPL2, CCR2, EGF, TEAD3, IRF1, MCU, SLC2A3, SOX11, EREG, ZEB1, ETS1, IL4, AR, TASL, MRTFA, ATM, PPOX, IL1A, IL10, SULF2, DLX1, CRP, MYCBP, REL, KAT5, KAT2A, GPER1, TEAD2, PTH, CTSK, LIN28A, MEIS1, DDB1, STIM1, GPR151, EIF2AK3, KAT2B, TREM1, GDF9, IKBKB, TICAM1, LGALS1, DDX21, ZBTB10, PEX5, NQO1, TFPI2, CD40, PTPRJ, SMC1B, HSPA9, ST6GALNAC1, IL5, EHMT1, IRF3, ZMIZ2, TBK1, IGF1R, HECTD2, STAT3, SMARCA4, NPSR1, LMO4, SEMA7A, MYD88, SERPINB3, TOP1MT, USP29, RHOA, BMP10, MAPK3, RAB1B, MYB, EGFR, TGFB2, CCNK, LCN2, ATXN3, USF2, SOAT1, GNAQ, FBXO32, TNFSF11, KNG1, MAOA, SORL1, NSUN6, KDM3A, YARS2, MELK, GNRH1, GSN, JAK1, RPS6KA3, PPM1A, F2R, IL10RA, THEM6, CREB3L2, CCN1, BAG1, BLACAT1, EP300, RAF1, MASTL, MAP2K4, IFIH1, PIK3CA, CTNNB1, EPAS1, TAC1, IFNE, IGF2R, SETD1A, NPY, TERT, IL2, SMAD4, PRDM5, PPP1R13L, NSUN3, SRC, CHUK, EBI3, CD40LG, ITGB4, GATA6, GPX8, PIK3R1, BMP2, RIGI, CD247, IGF1, PIN1, LLGL2, ADAM17, INS, ITGB3, TYK2, RELA, TGFBR1, CDH11, NTRK2, TTYH3, POU5F1, RAC1, KLF4, CEBPA, TFEB, AKT1, AGT, PLAUR, NAMPT, CAMK4, IL15, TKT, HNF4A, GABARAP, PAF1, CEBPD, RNF138, KITLG, FLT1, PADI2, RNASEH1, SASH1, CCN2, CSF1R, NFAT5, HNRNPR, NCOA2, NFATC1, HEMK2, A2M, POSTN, SERPINH1, ELL2, PPARGC1B, ATP6AP2, CTF1, BRCA1, STK11, IRF2, TSHZ3, CD44, SLC2A1, YAP1, PITX2, B2M, NTRK1, FERMT2, HSPD1, DOCK8, MYC, SP3, NFATC3, TNF, BHLHE40, SDCBP, EGR1, SRF, GDF2, SPZ1, MAPKAP1, PTHLH, TIMP2, USP36, PGRMC2, RETN, INSR, TRIM2, SHH, LEP, LIF, TGM2, LMX1A, IFNG, FEV, IL24, GABARAPL1, CPXM1, IFNAR1, LMX1B, MAP3K14, MRTFB, MYOD1, CYBB, ROBO3, STAT1, BMP15, HNRNPU, SMARCB1, FGF10, BRD4, NR1I3, FN1, TRAF3IP2, ECM1, PLAG1, OTUD1, JUN, SPIB, SPP1, EPHB1, ATF2, HTT, FGFR2, PRKCE, ARID1A, SMAD1, DDIT3, PPIA, NFKB1, FSHR, FOXC1, PLEKHH2, RNF181, PAX7, STAT4, TLR3, NFIA, SP1, F10, TLR9, CARM1, FGFR3, ESRRA, MST1R, IPMK, THPO, PALMD, MED15, HSP90B1, NGF, PRL, FLI1, IRAK3, PLAT, FOXC2, MAPK8, RAPGEF1, TLR4, ROR1, SOX4, KAT6A, IFNA2, KDM4D, HIF1A, CCAR2, IL33, IL18, IL6R, PLA2R1, NFYA, AMBP, CREB3, ACVR1, PBX3, MRPL14, ROR2, S1PR2, UCP1, SREBF1, PTN, LOXL3, SREBF2, EXT1, MEF2D, ATF6, CCL5, CUEDC2, PIWIL4, IL31, KCNJ2, PRKCA, TGFB1I1, PHIP, GPAT4, MTOR, IL1R1, LRRFIP2, IFNA4, JUNB, AIF1, NFE2L2, CDK1, IFNGR1, RET, NCOA3, KMT2A, PTK2, NSUN2, IL11RA, UHRF2, ATF4, FCGR2A, TWIST2, IFNB1, KDM4B, CACNA1C, USP28, ELK1, SMYD1, IL13, WNT1, NFE2L1, GFER, QKI, TFAP4, RRAS2, MAP2K6, SMAD2, SMARCD3, ANGPT2, SIM1, ERN1, CCL2, APOC3, ITGAV, CREBBP, CXCL12, EIF2AK2, ZC4H2, NFATC2, RUVBL1, ANGPTL2, DDX3X, SYVN1, NFKBIA, EIF4E, ARHGAP21, NOD2, AREG, APEX1, FSTL1, ITGA9, HMGB1, FGF2, ICAM1, PDK1, PLG, IRF7, TEAD4, S1PR3, TCF7L2, JAK2, DAP3, CNOT12, CREM, HMG20A, C5, OSM, EPO, PAX4, AKR1B10, ARNT2, CEBPB, EDNRA, IGFBP2, TP73, PPARG, MEF2C, TNFAIP2, BMP4, PRKCD, DHX9, NRG1, TRIB1, DDR2, FAM117B, TEAD1, NOTCH2, BRAF, SOX9, INHBA, PTCD1, GAST, IKBKE, APP, S100A8, HMGXB4, AVP, NOTCH3, MAP2K1, SOX7, THOC5, USF1, USP1, LIN28B, TGFB1, TRH, CXCL5, MYO6, CAB39L, ITGB5, ADAM32, TFE3, STAT6, PPARD, MRPL12, TMPO, H2AX, RASGRF1, FOXO1, GDNF, ROCK2, CSF2, ECSIT, RYR1, GLI3, ELAVL1, TCOF1, MED1, ST6GAL1, STAG3, F2, CIRBP, KCNJ11, ERBB2, USP2, E2F1, IL6, GLIS1, CD38, APBB1, CNTF, IL17A, CCN4, SLC15A4, NFIC, S1PR4, SMAD3, IL1B, SAMSN1, NPM1, MMP1, ATP6V1C2, FOXL2, MEMO1, HBEGF, MAPK14, BMPR2, LCK, LOXL1, FURIN, COL1A1, IL6ST, EPHA2, ESR2, SUPT16H, STX18, TWIST1, DBN1, LOX, VEGFA, CCDC12, MUC1, OMA1, CTSG, CAPNS1, CREB1, PDGFC, ZBTB17

Column: jci-134-174598-s224.xlsx-C_Biopsy_Fibroblasts_DE-Down-Regulated_Genes_in_subsetted_Biopsy_Fibroblasts_EGCG_Biopsy_vs_Control_Biopsy_Alveolar_Pathologic_Inflammatory
Genes (492): C1orf122, RPL28, B4GALT1, TNFRSF1A, ELN, OAZ1, ICAM1, RPS23, FOS, MORF4L1, TAX1BP3, CAPZB, PLD3, COMP, DRAP1, CSRNP1, RPS15A, RPL8, LUM, IGFBP5, COX4I1, JTB, EIF5A, H2AZ1, RPLP0, CRIP2, RPL10A, MARCKSL1, SELENOH, ATP6V0E1, AP3S1, SNX3, THY1, RTL8C, ATP5PD, BRK1, SELENOM, DDX3Y, ATP5MC1, GLRX, DDAH2, MDK, ATP5MK, PGAM1, CCN1, UBC, HSPA8, CTSB, TCIM, PKM, COL8A1, ATP5PF, ERH, AP2M1, MMP14, COL1A1, CKAP4, TAGLN, RPL6, PMP22, LOXL1, YBX1, AOPEP, RPL15, FBLN2, SEPTIN7, ARF4, FTL, OST4, S100A11, IFITM2, SFRP4, KRT10, GNB2, CFD, MAP1B, PRDX5, TMSB4X, PLTP, MSRB2, SQSTM1, LMNA, CCL2, COX7A2, SUMO2, CHCHD2, ATP5ME, NOP53, YIPF3, GAPDH, TAGLN2, TPM2, TMEM45A, RPL13, RPL39, SERPINE1, PYCR1, CYP1B1, EEF1A1, RPS15, IL6, TCEAL9, DUSP1, RPS14, LDHB, P4HA3, P4HB, GSTP1, NEDD8, VAMP2, UBB, LAPTM4A, CAVIN3, ALDOA, BTF3, YWHAQ, GDI2, RPS17, RPS16, NOP10, ARHGDIA, RPS19, MMP2, CCNI, HSPB1, TRMT112, EEF2, EMP3, RPS18, ANXA2, STRAP, RPL23A, RPL7, C12orf57, PMEPA1, POSTN, FHL2, COL1A2, SOCS3, MLF2, PRELID1, SELENOP, ATP5IF1, NDUFS5, COL5A1, YIF1A, SERPINH1, COL3A1, RPL31, LGALS3BP, TSC22D3, CTHRC1, HSPB6, ACTG1, CYGB, SNAI2, TMSB10, OLFML3, EIF1, MT1X, MYL9, STMP1, CD9, PLCG2, CREB3L1, MYADM, OLFML2B, PTMA, DYNLL1, RPS2, NBL1, IFI6, RPS9, COL6A1, KDELR3, ELOB, RPLP2, GSN, MICOS13, TNFRSF12A, NR4A1, MICOS10, FOSB, COXFA4, CIRBP, RPSA, INAFM1, TUBA1B, CCDC85B, RABAC1, EPHX1, OAF, RPLP1, SLC25A5, KLF4, VASN, FCGRT, SPTSSA, HCFC1R1, RPL18A, NBDY, NPC2, RPS3A, TMED2, COX6B1, CZIB, CD151, TMED3, UQCR11, PSMB5, CALU, RACK1, CRISPLD2, MXRA8, RPL34, AP2S1, TNFAIP3, ID2, NUPR1, CST3, UBA52, COPZ2, TRAPPC1, TPM4, SPON2, HNRNPA0, COL18A1, REX1BD, SEC61B, RPL29, COL6A2, CUTA, MFAP4, RCN2, HLA-A, MORF4L2, GADD45A, TUBA1A, TLE5, UBE2E3, CIAO2B, CXCL2, ZFP36, EFEMP2, RPS4Y1, COX8A, RPS13, CYBA, LY6E, SEC61G, QSOX1, RTN4, RPL21, CCN5, CLEC11A, ATP5MF, PDLIM1, PFN1, RPL12, STEAP1, DNAJA1, RCN1, ATP5MC3, C11orf96, RPL9, SH3PXD2A, CCN2, ARID5B, EIF3F, COX6C, LTBP1, MT1E, BANF1, C1S, NME4, FKBP10, RPS20, LAMP1, NUCB1, SARAF, LITAF, RPS12, ALDH1A3, CRABP2, NECTIN2, MT2A, MMP23B, MYL12A, GUCY1A1, IFITM3, TMEM230, UQCRQ, SLC25A6, SELENOS, IGFBP4, MGP, COX6A1, ID3, CHPF, OSTC, ACTB, SELENOF, GRN, RPS6, ANXA5, TMEM98, IGFBP7, TPI1, VMP1, FILIP1L, RPL27, SEPTIN11, PPIB, IGF1, DDIT4, PHLDA1, CERCAM, RPS26, PDLIM7, DKK3, ELOC, ZNF428, ATP5F1A, CD63, WDR1, RPL3, HNRNPA1, SMIM3, SSR2, BBLN, OGN, PALLD, SH3BGRL3, PPDPF, COL5A2, RAB7A, RHOC, DIO2, TMED9, C19orf53, H3-3A, ASPN, RPL19, IGFBP6, MAGED2, CCL11, PODN, PTGDS, ATP5PO, ATP6V1F, SFRP2, ATP5MG, PRDX2, LRRC17, EEF1D, PFN2, NNMT, FKBP1A, RALY, JUNB, TRIR, PSAP, IER3, ATP5F1C, COL16A1, EMILIN1, MDFI, CFL1, GPX1, MT-CO1, RPS25, SLC38A5, KLF6, TUBB6, SPARC, ARPC2, ANAPC11, TIMP1, GABARAPL2, NFKBIA, ARPC1B, BEX3, SDF4, FKBP8, RAB34, MFAP2, ATP5F1E, ATP6V1G1, EMID1, ATF4, ATP5F1B, MYDGF, CD99, ST3GAL4, EGR1, RPS5, CYB5R3, OLFM2, RTRAF, MOXD1, ACADVL, RAB1A, FSCN1, BTG1, COPS9, RBMS1, RHOA, SSR4, ACTA2, CEBPB, SLC25A3, RPL4, MCRIP1, HTRA1, NFIC, LGALS1, SRM, APOE, RAC1, COTL1, BASP1, TGFB1I1, TUBB2A, TUBB, GEM, BSG, GUK1, CNN1, PLPP1, RPS3, SAMD11, ATP5PB, RPL32, CTSK, S100A10, FBLN1, RPS27A, EIF3L, TCF21, MT1M, ATP5F1D, THBS2, RCN3, HTRA3, ERGIC3, CALR, S100A13, PRDX6, NDUFA11, PCOLCE, RHOB, RBM3, CNN3, ATP5MC2, ATP5MJ, SELENOW, PPIC, RPL41, ITM2C, TSPAN13, SELENOK, CAVIN1, ZYX, RPL10, SERF2, MYC, MYL6, TNFAIP6, KDELR2, H3-3B, ILK, GPX4, NDUFB11, FKBP2, PRDX4, NENF, ECM1, PHLDA3, RAN, RPL13A, LDHA, APCDD1, RAB13, DEPP1, CEBPD, CSRP1, SERPINF1, BGN, VKORC1, FTH1, CITED2, ARF1

Column: jci-134-174598-s224.xlsx-C_Biopsy_Fibroblasts_DE-Up-Regulated_Genes_in_subsetted_Biopsy_Fibroblasts_EGCG_Biopsy_vs_Control_Biopsy_Alveolar_Pathologic_Inflammatory
Genes (150): CCDC102B, NPNT, ATP5F1E, ATP5F1B, BEX3, COL6A6, HLA-DRA, SYNE1, TNXB, ANO6, RNF213, CLDN18, IFI27, ATP6V0C, NRP1, FAT1, TMT1A, ZEB2, FMO2, PTCH1, CIAO2B, ITGA1, CFH, ATP5PF, MT-ND6, SERPINA3, RPL17, SON, RO60, TOMM6, REX1BD, ATP5MC2, NOP53, AQP4, CCN1, RTL8C, SEPTIN7, FRMD4B, SELENOM, DST, AKAP9, SEPTIN11, HNRNPU, MICOS10, LHFPL6, ATP5F1A, SCN7A, TXNIP, SVEP1, TLE5, CRIP1, MT-ATP8, TUT4, TMEM35B, MT-ND3, SELENOW, LAMA4, ATP5PO, SEPTIN2, MAP3K20, PEAK1, DEPP1, NSD3, ATP5PD, VPS13C, UTRN, SPART, ATP5MC3, SELENOP, COL6A5, PLEKHH2, MT-ND4L, PER3, PREX2, AHNAK, VEGFD, SELENOF, KITLG, DPYSL2, SELENOH, SLC5A3, RTRAF, SELENOS, SLIT2, AOPEP, C7, COPS9, TRIR, CCBE1, ITGA2, H1-4, RGS16, SPECC1L, DDX3X, IL6ST, ELOB, ATP5MJ, MYH10, ATP5IF1, CAVIN2, RACK1, NME2, SMIM26, EEF1G, PIK3R1, MICOS13, PARP14, ADARB1, TRAPPC5, ATP5F1C, CRIM1, GABARAP, GUCY1A1, DOCK4, SELENOK, RBIS, SEM1, ATP5MF, SYNE2, CAVIN3, MACF1, UBE2V1, FN1, RNASEK, CAVIN1, ATP5MC1, TENT5A, IGSF10, HMCN1, PALM2AKAP2, TCEAL9, ATP5F1D, COL21A1, LAMB1, CCN2, ABI3BP, CD46, SMIM41, ABCA8, EPB41L2, TCIM, RAPGEF5, ATP5MK, ATP5ME, STMP1, PRP4K, ATP5MG, CD302, MESD, TFPI

Column: jci-134-174598-s224.xlsx-C_Biopsy_Fibroblasts_DE-Down-Regulated_Genes_in_subsetted_Biopsy_Fibroblasts_EGCG_Biopsy_vs_Control_Biopsy_Alveolar
Genes (492): SAP18, NENF, COX4I1, RPL23A, EIF5A, RPL18, SLC25A5, BTG1, MT1E, RPL18A, RHOBTB3, ANXA2, JUN, NDUFA11, TIMP3, SOCS3, REX1BD, COL1A1, STMP1, COL1A2, GUK1, ALDOA, ZYX, NPM1, RASD1, SPARC, RPS18, PTMS, COL3A1, EIF1, JUND, MARCKS, SSR4, PMP22, SCARA5, HINT1, RPL39, RTN4, S100A4, MT1M, EPHX1, CDKN1C, VEGFB, NACA, ELOC, EEF1A1, RPL22, CYGB, ATP5F1D, RPL34, MICOS10, FMO3, PPP1R14A, SQSTM1, RPL32, JUNB, TPM2, RPS26, PEBP1, VAMP5, FOSB, ECH1, MXRA8, HSPB6, SMIM26, CRIP2, HSP90AB1, CCL13, EEF1D, RARRES2, POSTN, TRMT112, GUCY1A1, GEM, SGCA, RPL6, S100A6, ARL4D, SPTSSA, CSRP1, HLA-B, SERPING1, ALDH2, RPL31, AKAP12, S100A13, CYB5R3, ANAPC11, FGFR4, SNX3, RAN, LDHA, FTL, CXCL12, YWHAQ, PLTP, BGN, HNRNPA1, RPS19, EIF3E, H3-3B, EMILIN1, CXCL2, RPS23, CD63, GPX1, DUSP1, NUPR1, SERTAD1, SRP14, COX6C, BEX3, MDK, TMSB4X, CAPZB, IER5L, RPS12, LY6E, GABARAPL2, RPL12, IER3, MYC, MYL9, ZFP36, RPLP1, RPL41, SARAF, UBC, NFKBIA, RPL11, NME4, MT2A, RPS5, QSOX1, LUM, TIMP1, VDAC2, H2AZ1, DCN, COX6A1, CST3, NBDY, RPS17, H1-10, IGFBP4, LITAF, RPS4Y1, TRIR, LMNA, FTH1, RPS13, RHOB, RPS6, MT-ND4, COL6A2, HSD11B1, PRDX5, SELENOP, ERH, EMP3, RPL10A, THY1, KLF6, MLF2, RPL3, MAGED2, KCNS3, CEBPB, PARK7, ATP5MJ, COX6B1, RAB7A, RPL13, MIDN, CEBPD, MT-CO1, MDFI, GADD45G, RPL10, ARF1, RPS2, HSPB1, C11orf96, SLC38A5, JTB, RPL8, DYNLL1, CNBP, FBLN2, CNN3, ZFP36L2, PRDX6, GNAS, ATP5F1E, PNRC1, TPT1, ID2, ACTB, TCIM, FOS, OLFML3, RPS7, GSTP1, RPL15, RPL7, SOD3, RND3, IGFBP5, EEF2, EMID1, BST2, CTSF, C19orf53, RACK1, SELENOH, CLEC11A, CIAO2B, NPC2, RPL36, FAU, APOE, FHL1, VASN, DBI, COX7C, IGFBP7, EDF1, HLA-A, EEF1B2, SELENOW, SEC61B, PGAM1, LMCD1, DKK3, RPL13A, CZIB, SMPDL3A, ATP6V1G1, PLCG2, CITED2, RPS20, ARID5B, SUMO2, BNIP3L, RPS3, LGALS3BP, S100A11, CHCHD2, MT1X, TNFRSF1A, IGF1, RPL36AL, FXYD1, SERF2, RHOC, FCGRT, PFN1, RPL19, NAP1L1, CIRBP, DRAP1, CKB, GADD45A, YBX1, ARF4, BSG, EIF3L, RPSA, PTMA, RPLP0, ECRG4, MT1A, LDHB, IFI6, MGP, ITM2B, CALM1, PDLIM1, S100A10, ATP5MK, OST4, LGALS1, ATP5IF1, DEPP1, NUCB1, MYADM, CD82, NDUFB11, ICAM1, CD81, GYPC, PPIA, UBB, CAVIN1, PMEPA1, PRDX1, RTRAF, SLC25A3, MRPS21, TXN, P4HB, TMSB10, RPS24, RPS3A, RPS27A, ID3, INMT, RPL7A, NDUFC2, ATP5PF, BRK1, SERPINF1, CAVIN3, EID1, MAP1B, RPS11, HSPA8, FKBP8, WDR83OS, RPL30, CRISPLD2, EIF3F, RPL24, ATP6V0E1, NBL1, IFITM3, ATP5ME, PPIC, PLD3, ISCU, IFITM2, PPDPF, ATF4, COPS9, EIF4A3, PDLIM2, CFD, RPS14, RAB34, CCN2, RGCC, SLC25A6, CD99, CUTA, TSC22D3, ATP5MG, CCL2, RPS9, ATRAID, ACTG1, BTF3, FBLN5, MFAP4, TUBA1A, PLPP3, BBLN, ATP5PD, SOD1, HTRA1, ELOB, MMP2, NOP53, SERPINH1, C12orf57, COXFA4, RPLP2, LMO4, NFIC, RPL28, FEZ1, RPS15A, ID1, TUBA1B, RAB13, PKM, C1S, GPX3, SSR2, COMMD6, MAP1LC3B, RAC1, ATP5MC3, LAPTM4A, UQCR10, CAMK2N1, FBLN1, VKORC1, RPS25, RPL27, TLE5, OAZ1, PLPP1, RPS15, ATP5F1C, DDX3Y, RGS3, ARL6IP4, TPI1, RPL4, RPL9, TUBB, DNAJA1, SAT1, RPL14, DDAH2, OSTC, MYL6, VAMP2, MSRB2, LTBP4, UBA52, MYL12A, CA3, PCOLCE, RPL26, RHEB, RPL21, RABAC1, G0S2, CRYAB, CYBA, GLRX, SPON2, GPX4, PFDN5, SNRPN, FKBP1A, GSN, SELENOM, CFL1, SEPTIN7, IL6, TCEAL9, HNRNPA0, KLF4, COX8A, RPL5, NEDD8, EFEMP2, FKBP2, PRDX2, CCL11, B2M, RTL8C, H3-3A, CES1, KDELR2, SUB1, EIF3H, RPS16, WNT2, EGR1, SELENOF, TCF21, NKD2, GNB2, RHOA, KLF2, NNMT, ZFP36L1, RPL29, AOPEP, TMEM98, TRAPPC1, GRN, SEPTIN11, RPL35A, NDUFS5, VIM, UBE2E3, CCN1, GAPDH, DDIT4, TMEM59, CTSC, PTGDS, SFRP2, SKP1, ATP5MC2, TMEM230, TAGLN2, AP2M1, MICOS13, ATP5PO, ATP5F1B, CCNI, APCDD1, CCN5, SRGN, ATP5MF, SH3BGRL3, SELENOK

Column: jci-134-174598-s224.xlsx-C_Biopsy_Fibroblasts_DE-Up-Regulated_Genes_in_subsetted_Biopsy_Fibroblasts_EGCG_Biopsy_vs_Control_Biopsy_Alveolar
Genes (114): MACF1, ATP5F1C, STMP1, SERPINA3, SELENOW, RNASEK, ATP5PB, COPS9, ELOB, CAVIN3, TRAPPC5, SEPTIN2, CLDN18, LHFPL6, RTL8C, SEPTIN11, RBIS, CCN2, ATP5MC1, TUT4, RTRAF, RNF213, ITGA2, ATP5F1B, NOP53, TCIM, SMIM26, BEX3, PEAK1, ATP5MC2, UBE2V1, RO60, SPART, SELENOK, MICOS13, ATP5MC3, ABI3BP, LAMB1, PLEKHH2, CRIP1, TENT5A, ATP5PD, MT-ATP8, MT-ND6, HLA-DRA, SEM1, VEGFD, RPL17, TOMM6, ATP5MG, CIBAR1, CAVIN1, RACK1, AQP4, DST, FAT1, ATP5MJ, RAPGEF5, SLC5A3, ATP5F1A, NME2, H1-4, ATP6V0C, MAP3K20, GUCY1A1, SMIM41, NRP1, EEF1G, SELENOS, SELENOF, NSD3, HNRNPU, ATP5PF, PRP4K, MYH10, AOPEP, COL6A5, TRIR, PIK3R1, MICOS10, ATP5IF1, CAVIN2, IGSF10, TCEAL9, SELENOP, VPS13C, ATP5MF, SELENOM, MESD, ATP5MK, CCN1, SYNE1, REX1BD, IFI27, DEPP1, MT-ND4L, NPNT, ATP5F1E, HMCN1, PARP14, SELENOH, CCDC102B, ATP5PO, SEPTIN7, CIAO2B, TMEM35B, ATP5ME, TLE5, GABARAP, MYOF, ATP5F1D, PER3, PALM2AKAP2, SYNE2

Column: jci-134-174598-s224.xlsx-C_Biopsy_Fibroblasts_DE-Down-Regulated_Genes_in_subsetted_Biopsy_Fibroblasts_EGCG_Biopsy_vs_Control_Biopsy_Pathologic
Genes (493): AP2M1, OLFML2B, VKORC1, SELENOP, MAGED1, LY6E, TRAPPC1, PFN2, MGST1, BSG, AOPEP, ACTA2, PRDX6, ECM1, MAGED2, RPLP1, TMEM147, PDLIM1, PDLIM7, MRPL23, YIF1A, NFKBIZ, NICOL1, EIF3L, TMEM45A, RPL10A, CSRNP1, PIM3, SPTSSA, COL18A1, ACTG1, RPS20, ARF1, RPS2, MT2A, SSR4, FKBP1A, SERP1, ACTG2, PKM, PRDX4, HSPB6, COX6A1, COL1A2, COTL1, THY1, SERPINE1, MYADM, RBMS1, RBM3, BRK1, CYB5R3, TUBB, ZFAND5, RPL7, NDUFA6, PCBP2, TAX1BP3, SAMD11, CPXM1, RGCC, ATP5MG, HIF1A, PCDH7, SLC25A6, SNX3, P4HA3, PRAF2, DEPP1, COL3A1, TSC22D3, C19orf53, FBLN2, SOD2, ZFP36, TUBB2B, MRGPRF, IGFBP4, TNFRSF12A, GSTP1, NOP10, TPI1, ENO1, RPS15A, PDIA3, SDF4, ABL2, P4HB, GUCY1A1, KRT10, TSPAN13, DUSP1, ANXA1, MMP14, ELN, KDELR3, MMP2, COL6A1, COL5A1, CTHRC1, PLTP, BASP1, ALDOA, ATP5MF, TNFAIP6, HEXB, RAC1, SERPINF1, CTSC, SH3BGRL3, CALU, CMTM3, FSTL3, GRN, MORF4L2, MGP, OSTC, LMNA, CFD, SLC38A5, NDUFA11, PDPN, CTSK, CAPZB, CNN1, MYLK, ALDH1A3, RPS26, TMEM230, PIM1, PRELID1, RCN3, RTL8C, EEF1A1, UQCR11, RPL21, WNT2, IGFBP7, KLF6, C1orf122, GSN, OLFML3, IFI6, COPZ2, PSAP, STEAP1, RPSA, UBC, TUBA1A, RPS6, TMSB10, YWHAQ, TMEM98, LGALS1, TAGLN2, ARID5B, REXO2, MSRB2, UQCRQ, GNB2, XBP1, MXRA8, CYP1B1, ZFP36L1, NBDY, MFAP4, C1QTNF3, CHPF, GPX1, ARPC4, MOXD1, CKAP4, RAB7A, FCGRT, NNMT, BTG1, TSC22D1, TNFRSF1A, STMP1, SRPX, CD151, PPIC, HTRA1, MDK, COMP, ACADVL, RPLP0, PHLDA3, TMED3, COX8A, NEDD8, PTOV1, CD99, FSCN1, MYL12A, RACK1, PPIB, PFN1, PMP22, TMEM165, SPARC, PPDPF, SUMO2, EEF2, CDC42EP1, RPL27, CAVIN1, ATP5F1B, TMED9, VAPA, LOXL1, OAZ1, AXL, TIMP1, MARCKSL1, CCN1, SEPTIN11, QSOX1, CAP1, PNRC1, ATP5MC1, YWHAH, LRRC17, COL16A1, TCEAL9, TCIM, EIF5A, RCN1, COX7A2, TUBA1B, RTN4, EIF1, APOE, FKBP11, OAF, EMC10, AK1, RAB1A, MORF4L1, SERPINH1, MGAT1, SMPD1, KDELR2, ATP5PD, ATP5F1A, CD9, TGFB1I1, ATP5PF, ATP5MC2, NENF, CNN2, JTB, ATF4, NECTIN2, LAPTM4A, REX1BD, RHOB, BBLN, GABARAPL2, VMP1, ATP5MJ, OST4, DDX3Y, FKBP2, STEAP2, ASPN, RPL8, P3H3, TUBA1C, ATP5PO, TUBB6, PHLDA1, NUCB1, NPC2, LDHA, ATP5MC3, RABAC1, NDUFB11, CREB3L1, CERCAM, CRABP2, S100A10, LDHB, PLK3, EMID1, COL6A2, GET3, TPM2, NME4, PGAM1, OGN, LGALS3BP, CLEC11A, FHL2, BGN, RPS5, GDI2, SAR1A, SRM, ATP1A1, SMIM3, SEC61G, SERF2, FTH1, FKBP10, CRISPLD2, DYNLT1, RPL13A, ATP5F1D, COL1A1, SAT1, CXCL12, ARPC2, AP3S1, EFEMP1, RPL4, CUTA, PLPP1, GPX4, ACTN1, UBE2E3, TCF21, S100A11, VASN, RPL31, COXFA4, HNRNPA1, GLIPR1, CXCL2, ELOC, CES1, FBLN1, BAG2, SERPINE2, PLOD2, OAZ2, STRAP, C11orf96, RHOA, SLC25A5, ARPC1B, FGF7, COX6B1, PLCG2, EMP3, RTRAF, SH3PXD2A, NINJ1, SELENOW, RAN, ELOB, HNRNPA0, SELENOF, EGR1, PLD3, MYL9, HSPA8, CHMP4B, MYDGF, RPS4Y1, YBX1, SERPING1, TAGLN, RPLP2, MLF2, CST3, PALLD, SCARF2, SELENOH, MICOS13, MICOS10, MMP23B, ITM2C, CCN2, PIGT, TNFAIP3, SELENOM, MYC, MT1X, PCOLCE, FTL, MDFI, UBB, CITED2, HBB, TPM4, SARAF, SNAI2, CALR, PRDX5, PSMB5, SLC35B2, ERGIC3, H2AZ1, MCRIP1, MAP7D1, IFITM3, DIO2, DDIT4, MT-CO1, BANF1, ANAPC11, AP2S1, SSR2, FKBP8, CTSB, APCDD1, GUK1, MFAP2, KLF4, FOSB, RPS3A, PYCR1, SEC61B, SDCBP, SQSTM1, YIPF3, ATP6V0E1, HSPB1, ARF4, LAMP1, ACTB, CRIP2, C1S, ATP6V1G1, CAVIN3, CNN3, RPL23A, HCFC1R1, CYBA, PTGDS, RPS17, CEBPB, DKK3, SOCS3, ATP5F1E, B4GALT1, ATP5PB, MCL1, EEF1D, HMGN1, WDR1, PRG4, C1R, BEX3, CFL1, JUNB, NFKBIA, LUM, ANXA2, RPL18A, TRMT112, OLFM2, RHOC, INAFM1, MMP19, SFRP2, POSTN, IGFBP5, TUBB2A, NDUFS5, LITAF, TMSB4X, RALY, SPON2, PLOD1, HTRA3, GAPDH, EFEMP2, PPP2R1A, MYL6, CSRP1, TMED2, ARHGDIA, SFTPC, ZYX, SELENOK, TRIR, ICAM1, RPS3, NOP53, NBL1, VAMP2, P3H1, TMEM119, MAP1B, FBLN5, EMILIN1, PPP1CB, SCGB3A1, RPL39, IGF1, SELENOS

Column: jci-134-174598-s224.xlsx-C_Biopsy_Fibroblasts_DE-Up-Regulated_Genes_in_subsetted_Biopsy_Fibroblasts_EGCG_Biopsy_vs_Control_Biopsy_Pathologic
Genes (155): TMEM35B, SELENOF, ATP5IF1, ALCAM, TNXB, LTBP2, LHFPL6, RTL8C, ATP5PO, TXNIP, CH25H, GABARAP, GUCY1A1, NOP53, SELENOH, SELENOK, ATP5PF, ATP5MG, NDNF, ABI3BP, TLE5, ATP5MC1, TCEAL9, ITIH5, ATP5MC2, EEF1G, BOD1L1, TRIR, SEPTIN7, RARRES1, WNT5A, SEM1, PAG1, F2R, CFH, ATP5F1D, FRMD4B, ATP5F1E, SVIL, RACK1, TCIM, ATP6V0C, PTCH1, DEPP1, CAVIN2, RNASEK, H2AC20, AOPEP, VPS13C, CCDC68, STMP1, CRIP1, NRP1, UBE2V1, MICOS13, SELENOP, SON, GBP4, SLC5A3, PDGFRA, FNDC1, MXRA7, PRELP, IGFBP2, PARP14, CLU, RO60, LAMB1, ATP5PD, SYNE1, PREX2, FMO2, CAVIN3, MT-ND3, NPNT, AHNAK, SEPTIN11, RGS16, TSPAN8, ATP5MC3, SELENOM, BEX3, MAMDC2, MACF1, MT-ND4L, ATP5F1C, NR2F1, ADIRF, LAMA2, GPC3, MAML2, EPB41L2, ATP5MJ, PIK3R1, COPS9, REX1BD, DPYSL2, ITGA1, TRAPPC5, GNG10, CCN1, RBIS, CCN2, MYH10, IFI27, MICOS10, BCHE, HLA-DRA, ATP5F1B, CAVIN1, PLEKHH2, HMCN1, SPTBN1, CRIM1, HES1, TOMM6, ECM2, RPL17, CD46, SLIT2, FAT1, STAT1, MT-ATP8, SELENOW, ATP5ME, NME2, UACA, SELENOS, ADGRG6, NSD3, H4C3, DDX3X, RRAD, SEPTIN2, HNRNPU, ATP5F1A, SLITRK6, PALM2AKAP2, RTRAF, ELOC, ANO6, ELOB, SPRY1, PER3, ZEB2, ATP5MK, H1-4, TENT5A, CIAO2B, COL6A5, CCBE1, ROBO2, MCRIP1, MRPS24, ATP5MF

Column: jci-134-174598-s224.xlsx-D_Biopsy_Fibroblasts_IPA-IPA_Upstream_Z-score_-2_EGCG_Biopsy_vs_Control_Biopsy_Fibroblasts_Alveolar_Pathologic_Inflammatory
Genes (498): VGLL3, KITLG, SP1, BMP10, HTT, CD14, RND3, ARID1A, FGF2, FOXO3, HNF4A, IKBKB, S100A9, KDM3A, CHUK, PLAT, IFNL1, GAST, IL2, ITGA11, CD40, HSPG2, PITX2, DBN1, GPR151, PTGS1, CTF1, PLEKHH2, NTRK2, CXCL1, SMAD1, ARNT, AKT1, PDGFC, IL5, ADAM17, IFIH1, P2RX4, IKBKG, MST1R, LCN2, USP29, LIF, SLC15A4, SEMA7A, PDCD5, GNA12, MAP2K4, QKI, RNF138, CSF2RB, PTH, CEBPB, ITGA9, MED15, STING1, TTYH3, LMX1B, HMGB1, APOC1, UHRF2, GLIS1, METTL3, GPR15LG, PDGFRA, CAMK4, MELK, NAMPT, VEGFA, CTSG, GDF2, TNFSF14, HSF2, THPO, MAPKAPK2, CD160, TAFAZZIN, C3AR1, YBX1, PRKCD, NFATC2, GLI3, NELFA, DLX1, TAF4B, SORL1, ESR2, SMAD2, PEX5, CEBPA, PLG, CXCR4, MLXIPL, GCG, XBP1, PRKCE, USP28, ADAP1, TGFBR1, HFE, ICAM1, AGTR1, CD247, F2R, NFE2L2, ELK4, EGF, MCU, CXCL12, SYVN1, TERF2IP, TEAD1, SOX4, IFNE, DOCK8, FOXC2, TGFA, IFNG, RAD21L1, PRKCB, S1PR3, PRMT1, OTUD1, RETNLB, JAK1, CREM, CSF1, MEF2C, HGF, NFKBIA, RIGI, IL4, NRF1, FGF10, NPY, LRRFIP2, PLAUR, NUPR1, TEAD2, RYR1, BMP2, TEAD3, CX3CR1, IRF2, PPRC1, AVP, EGR1, PPOX, ANXA7, OMA1, HSPB8, MED1, TGFB3, ATF2, STAT3, MRTFA, TASL, IL1B, ROR1, ETS1, GPER1, MAPK14, MAP2K1, ILK, EPHA2, ANTXR2, ASXL2, INSR, EPAS1, IL6, CD36, LEP, STAT6, TRAF6, RAB1B, ANGPT2, IL1R1, GDF9, JUND, GNAS, BAX, DDX5, GABARAP, H2AX, MMP1, GSN, CTSB, IL11, KDM8, ECSIT, TP73, MMP3, ACLY, STAT4, INHBA, SRC, MKNK1, ALB, MAPK7, CREB1, THRA, MAP3K5, MAP3K1, MRTFB, IRF1, TCF20, FCGR2A, CEBPD, USP1, OSM, KAT2A, EP300, ARNT2, NFYA, EIF4E, TCF7L2, TFE3, KAT5, ARHGEF25, F13B, MAP2K6, RAC1, STAG3, HSP90B1, BRD4, ZAP70, ELL2, IL17A, MAPK10, ROCK1, PPIA, BID, MDK, NSD2, IGF1R, IRF6, KLF4, ATP8A2, TREM1, PGF, CD44, SRF, NPM1, STIM1, CTR9, TRH, TXN, TGM2, ZBTB7B, MAOA, MAVS, RETN, SPIB, FOXC1, ITGB6, SMC1B, MYO1B, ATF4, NGF, EHMT1, CSDE1, IL11RA, CCR2, TMPO, CHD1, TFPI2, TFEB, TNC, ADAM32, PIN1, TLR9, BMX, EGFR, WNT1, MYCL, NQO1, DRD2, TERT, CSF2RA, NR5A2, MYO6, IL15, GRP, PRRX1, SENP1, NFIC, LIN28A, CTNNB1, IL7, TRAF3IP2, RET, SREBF1, CTSK, TGFB1, ERBB2, LCK, IGFBP5, CPXM1, RPTOR, BMP4, TGFB2, PKM, ACTN4, FGF3, RGS4, SOX9, ELAVL1, PALMD, THEM6, CRP, RB1, SCUBE3, CD28, GPAT4, CACNA1C, SP3, F7, MAP3K14, SPP1, IFI16, ERN1, TNF, RRAS2, POU5F1, EDNRA, NFE2L1, SMAD3, GNAQ, GFER, FSTL1, CENPN, CAPN3, BMPR2, KDM4B, MAP2K3, GABARAPL1, EIF2AK3, IL3, MAPK11, CCN2, JAG1, NFATC3, GNRH1, SELP, IGF1, JUNB, TCOF1, FAM117B, AGT, EDN1, BRCA1, TEAD4, SLC2A3, NRG1, TLR3, CD40LG, ZC3H11A, SASH1, CDK9, HMG20A, ERG, MYC, USF1, PAF1, HIVEP3, IL13, MTOR, ARHGAP21, MEF2D, CAB39L, FOXO1, TRADD, NSUN6, TWIST1, STAT1, AGTRAP, TNFSF11, YAP1, VDR, DCLK1, APP, CCN1, EPO, S1PR4, GNA13, IL32, HOXD3, BMP6, HDAC6, STX18, RASGRF1, SMARCA4, AIF1, STAT5B, S1PR2, KCNJ11, NOTCH3, F2, IL22, NFAT5, CARM1, IL27, F3, MAPK8, MAP3K3, KCNJ10, FCGR2B, PTCD1, SIGLEC8, ELK1, ADORA2A, EIF2AK2, SOX11, JUN, TLR4, PLA2R1, ITGAV, IL17F, AREG, CCL5, GABARAPL2, STK11, NFKB1, FGFR1, MYD88, PPARGC1B, ATF6, RAF1, CYBB, HBEGF, KAT2B, ITGB3, DDB1, ADORA2B, BSG, SAMSN1, MAP2K7, IPMK, FGF7, COLQ, ZC4H2, SMAD4, NOD2, S100A8, TICAM1, MYCN, C5AR1, ABL1, MET, ESRRA, TRIM2, HNRNPAB, FN1, SIM1, MAPK3, SDCBP, C5, FOXL2, PIWIL4, PCYT1A, TP53, CREBBP, PDK4, PGRMC2, DDX3X, PRL, REL, IL33, METTL4, KLF6, RUVBL1, HIF1A, IFNA2, NFKB2, RELA, UCP1, APEX1, LOXL1, CSF2, TNFSF12, RNF181, THBS4, FOXM1, IL1A, CD38, TIMP2, PGR, BHLHE40, PIK3CG, PTPRJ, IFNGR1, TRPV4, PLAG1, NTRK1, IL6R, KNG1, TRIB1, PADI2
